Paper: PMC5901385
Source: Rummagene, which extracts columns of genes from supplementary tables. Genes are given as human symbols even where the study used another organism, and not in the table's order.

Column: fj.201700870RR.st1.docx-0-Gene_name
Caption: according to the 2−ΔΔCt method for relative quantification (18). The primers are listed in **Supplemental Table 1**  Click here for additional data file
Genes (16): ATF4, ATF6, CCNA2, CCNB1, CCND1, CCNE1, CCNE2, CDKN1B, CTNNB1, DDIT3, HK1, MMP1, MMP14, MMP2, PFKL, PPIA
